Paper: PMC8844413
Source: Rummagene, which extracts columns of genes from supplementary tables. Genes are given as human symbols even where the study used another organism, and not in the table's order.

Column: main.nxml--Gene
Caption: FOXA3, and IRF4 are indeed strongly upregulated under normoxia and hypoxia upon ACF stimulation (**Table 1**)  LogFC values of TFs previously published to be enriched in lincRNA promotersGATA2GATA3GATA4GATA6FOXA1FOXA2FOXA3JUNJUNBJUNDIRF4FOSFOSBFOSL1FOSL2
Genes (15): FOXA1 GATA4 JUNB JUND FOXA3 IRF4 FOSL1 GATA6 FOS FOXA2 FOSB FOSL2 GATA3 GATA2 JUN
